Gene lists read by software from the paper's tables and supplementary files (Rummagene). Names were converted to human gene symbols, whatever the organism studied; row order is not kept.

Genes (241): SVIP, EREG, MYO1D, CDC6, TENM2, DDX60, COX7A2, TMEM156, COX14, ADAMTS1, RPL22L1, NDUFS5, SPC25, NDUFB1, RPL39, SGO1, IL6, CREB3L1, HBEGF, ATP5MK, MMP3, SNRPG, TMA7, COMMD6, MFAP4, VRK1, MNS1, MRPL32, ID1, GDF5, DAW1, FAXDC2, CTNNAL1, CES2, SPRY4, CENPW, GNG11, ADA, CYB561A3, CYP17A1, BCL3, FABP3, ENY2, C1R, CH25H, HSPE1, RPL26, RPS7, ACSL5, ANGPTL2, STX1A, MAD2L1, DKC1, IL1B, THBS3, NNMT, PDPN, RPS24, CENPK, CENPH, SLC16A6, SERINC2, TCIM, PLK4, TOMM7, MX2, TPRKB, CHAC2, LSM5, RPL36A-HNRNPH2, SNRPE, GASK1B, CMC2, IFT25, CDK1, MND1, MEGF9, CEMIP, RPL9, CDKN3, PPM1L, UQCR11, GEMIN6, CENPU, RPL23, NCAPG, FOS, DNAJC19, MSC, ZWINT, LBP, COX6C, UQCRQ, TXN, TMEM119, ALDH9A1, DPY30, CENPE, RPS3A, RPL34, COXFA4, SF3B6, KIF18A, RGS4, APOL6, RBIS, ADAMTS5, PFDN4, INHBE, KCND2, ACYP1, RBP1, ATP5F1E, EPHA2, ATP1A2, SLIRP, NT5E, IFIT2, FADS2, OXTR, PBK, NPY4R, CD24, CACYBP, SLC15A3, IFTAP, SREBF1, LY96, MRPL13, COX17, NDUFB3, OAS2, CYP1B1, IRF1, MED31, EIF4A2, SLC7A4, PLXND1, STON2, SYNJ2BP-COX16, PITPNC1, DUSP6, RANBP3L, RPL31, ADAM8, UQCRHL, CCL2, FGF5, RAD51AP1, ADGRA2, PDGFRB, DCLK1, ANAPC10, RPS20, ID2, LSM6, ATP5MG, DKK1, P4HA2, CKS2, CENPQ, NDUFA6, RAB30, RIDA, TBCA, ATP5ME, ITGB3BP, ANKRD22, HMMR, ATP5MJ, ID3, RPL17, GPRC5B, MYORG, SEC61G, TLR3, CCNE2, LPCAT1, COA6, FGF7, RBX1, PLXDC1, PHLDB2, PTS, PLAAT4, DEPTOR, LSM8, RPS21, SLCO4A1, XAF1, LRRC17, COX7C, MMP1, FAM216A, LRRTM4, RASGRF2, EEF1E1, IVNS1ABP, PTGS2, PDCD5, SPRY2, B3GALT1, RFX8, BDNF, ANAPC15, PFDN5, MAN1C1, NUF2, CXCL8, PPL, NDUFS4, CEBPD, TSLIG1, ARL15, RPL26L1, CSF3, CFB, TNFAIP2, LOXL1, LSM3, RRAD, ACP7, NDUFAB1, PSMC6, MAMDC2, TGFB3, RPS27, ADAM19, ITGA2, SERPIND1, ITPKB, ARHGAP28, SCN2A, MRPS21, TEX30, ATP2A3, CCDC18, COX7B, DDIT3, NDUFA1, LRRN1
Column: 12867_2018_119_MOESM1_ESM.xlsx-S1-Unnamed_2
Caption: treatment with either GO, rGO or pG. GO surface profile is presented on Fig. **1**  Additional file 1: Table S1. All probes reporting statistically significant difference between GBM cells treated with GO, GN or GR and non-treated GBM cells

Genes (274): YY2, PRDM14, TBP, SIN3B, PHC1, AR, MITF, GATA2, FOXP3, IRAK4, SMAD2, SUZ12, GATA6, ILK, STAT1, MEIS1, PAX5, DACH1, POU3F1, HSF1, SOX9, STAT5A, IRF1, STAT5B, BCL3, SMARCD1, MYBL2, ZBTB33, SRY, POU2F2, TAL1, TCF21, GATA1, PRDM1, HOXC9, KLF4, SP4, FOXO3, TBX3, JUND, AUTS2, HNF4A, E2F4, NSD2, MXI1, ESRRB, PRKCH, ZMIZ1, STK38, PRDM5, FOXP1, KDM6A, BMI1, PIAS1, ELF5, ELK3, PPARG, ZNF263, FOXC1, AKT3, NKX2-5, ELF1, GRK6, TCF3, VDR, USF2, BACH1, HCFC1, MAFK, JARID2, SIX5, POU5F1, CDK8, POU3F2, SUPT20H, ZC3H11A, ATF2, RELA, SOX2, ALK, CDKN1B, RCOR1, ATM, CTNNB1, HUNK, THAP11, NEUROD2, ZNF148, WT1, KDM4A, FGFR3, KAT2A, RNF2, KLF5, GFI1B, XRN2, ETV2, AKT2, CBX3, ESRRA, NFYB, YAP1, MYB, GATA3, HOXB7, KDM5B, TET1, NFIC, ZFP42, MTF2, GLIS2, POLR3A, CUX1, CTBP1, BRD4, GTF3C2, EZH2, WRNIP1, ZIC3, NANOG, SRF, ZNF274, SMARCA4, PHF8, RUNX3, SP1, YY1, GRHL2, SETDB1, TEAD4, CREM, ITK, POLR2A, CTCF, MAX, GABPA, RUNX2, CEBPD, NCOR1, RARG, MECOM, STAT3, LYL1, SIRT6, MYC, RXRA, CHD1, NFATC1, GTF2B, RAD21, SIN3A, TFAP2C, ELK4, ARID3A, CHD7, TAF1, LMO2, NUCKS1, FGFR1, ROCK1, ATF1, MYCN, SOX17, MNX1, GATA4, JUN, BCL6, CCND1, E2F1, SREBF2, BCLAF1, KSR1, DCP1A, NR0B1, DMRT1, CEBPB, FOSL2, SMC3, FLI1, CEBPA, ASH2L, ERBB2, ELK1, HDAC2, ZZZ3, TCOF1, STAT2, WDR5, PADI4, PML, CREB1, ETS1, PDX1, TP63, FOS, CNOT3, ERG, TOP2B, NR2C2, MAZ, OLIG2, NFE2L2, TFAP2A, HIF1A, FOXM1, KSR2, ROCK2, PDK1, KAT2B, SNRK, ATF3, KDM5A, EED, BMPR2, ZNF143, IRF3, HOXB4, BMPR1A, KLF1, FOXP2, TRIM28, TP53, FOXA2, SMAD3, RARA, PAX6, RARB, RBPJ, ZNF217, TAF7, CHD2, ZNF384, CDK9, ESR2, CTBP2, NRF1, NFYA, PCGF2, E2F6, PRKACA, NR3C1, REST, SMAD4, RUNX1, SPI1, TTF2, RCOR3, NR2F2, LATS2, MBD4, NELFE, PPARD, TCF12, EP300, CDK4, ESR1, ZFX, MAFF, IRF8, TCF7L2, EGR1, NACC1, TCF4, TCF7, GTF2F1, SALL4, PRKCQ, CLOCK, MELK, HDAC6, FOXA1, BRCA1, EOMES, MTA3
Column: 12867_2018_119_MOESM2_ESM.xlsx-S2-Unnamed_10
Caption: We have identified multiple overrepresented terms (Additional file **2**)  Additional file 2: Table 2A. All terms that were identified in enrichment analysis of the list of differentially expressed genes responding to GO. Table 2B. Non-redundant transcriptional regulators which target genes are overrepresented in the list of differentially expressed genes responding to GO

Paper: PMC6317254
